Paper: PMC3982316
Source: Rummagene, which extracts columns of genes from supplementary tables. Genes are given as human symbols even where the study used another organism, and not in the table's order.

Column: NIHMS547859-supplement-1.xlsx-Supplementary_Table_2-Supplementary_Table_2_Mutation_Annotation_Format_File
Caption: analyze the DNA from a discovery cohort of adamantinomatous (n=12) and papillary craniopharyngiomas (n=3) (**Supplementary Table 1**)
Genes (442): RSBN1 DNAH17 CHD5 DYNC1I1 H1-2 CACNA1A OR4K13 TM9SF1 ABCA4 KCNS3 PIWIL1 MAGI1 CCM2 MAP7D1 CBFA2T2 PARK7 CTSW ZNF219 POU6F2 KCNMA1 SERPINB4 UEVLD IL1B KRTAP27-1 NR4A2 ADPRHL1 NBPF3 PTPRT RFX1 DNAJC3 ACADVL EXOSC10 ALDH6A1 MAVS POGLUT3 KAT5 ZNF649 MORC3 PIP4K2C KIF2C YIPF1 LPAR5 UTRN RARS2 DHX33 METTL27 ARID2 FAF1 NLRC4 MUCL3 CACNA1E ASB14 TNR CTNNB1 SIN3A GUCA1A NLRP4 ZNF780A PKD1 TMEM87A ATN1 SLC36A4 PCNT CTSK MYOF PPIB HIVEP2 ZNF257 PAK2 CXCR5 PDK3 TM4SF18 ANKZF1 TM4SF4 IPO9 SYNE1 WDR37 SOS2 CFAP92 KLHL25 PTCD3 OGDHL ADAM28 VPS35L OR52H1 USPL1 TPP2 ZNF12 PDE7A BTLA TSSK6 INHBA CFHR5 ADGRL2 ZNF44 AKAP3 ADAM30 ARHGEF10 C8orf33 CSGALNACT2 PGBD1 LIMK1 METTL13 LMO7 ZNF91 SENP1 RGS21 STXBP5L MYO5A MBNL2 SPATA19 ADAMTS2 RPTN PFAS ZNF737 PCM1 USP32 ZNF211 CHD6 DMXL2 SYT5 CHML PMM1 PAFAH1B2 NUP85 MOXD1 PLXNA4 QSER1 BARD1 GBP1 IGHMBP2 RTN1 FILIP1 PDGFA SACK1G NISCH ROCK1 FAM151A ZNF83 INHA ATP8B1 KIF1C HBP1 HMGCLL1 APPL2 CEP350 VAV3 ATP1A3 ALG13 MUC17 PLPPR5 PARD3 ATP2A3 GRK7 SLC11A2 RYR3 MED22 ZNF761 CDIP1 PTPN14 CDC25B SORCS1 PKD1L1 TAS1R2 ABCB4 SARM1 PNPLA6 RBBP8 CCIN MYO18A ADCY8 SERTAD3 DDX54 ZNF675 WSCD2 KDM5A NAGA SCN7A ZNF598 GPR17 CCSER2 TMEM161B TRIM38 TRRAP ZNF253 MOV10L1 MYH7 XIRP2 ZNF678 RORB EPYC MTBP ACTR3B ATR POLA2 TCOF1 CTSG ZNF878 DDX31 ENGASE ADAM7 CHEK2 ZNF90 TRIM48 COL4A5 ITIH4 CDK5RAP2 FAM107B DUSP23 PHACTR2 RNASEL OR1G1 ZNF830 WWC3 MRTO4 KIF13A SKI SLC4A5 UBR4 SLC40A1 SMG9 MYO7B SPRR2B FBLN2 DISP2 PZP PCDHA11 ZNF682 RBAK MFN1 ZNF57 GDI2 LONRF1 FOXJ3 F5 PXDNL PTPRZ1 PNLIP P4HA1 KCND3 ZFP30 PODN RSL1D1 ALS2 RNF213 WASF3 FLG2 GAL3ST3 TGFBI ZNF107 PADI2 ATE1 DDI2 SMARCA4 SCARA3 CCDC15 CDAN1 BRAF CMYA5 CIC GCNT3 MAGEL2 SMC1A DCUN1D2 PKM NRCAM SLC44A3 ZNF431 LAMA2 NPC1 SON PRR5-ARHGAP8 DDX42 GLS2 FMO1 PSD3 H2BC12 GRB2 TMEM72 ZNF709 LRP2 LTBP4 ARF6 QRICH1 PRDM16 VCP RPL4 LHX9 PKHD1L1 MAML1 DYRK3 KIRREL3 DHX57 ZNF860 ATP6V1E1 ZNF208 PIGC KASH5 HTT FZD8 EFTUD2 PELP1 SEC31B ATP11C DUSP15 HYOU1 IQSEC3 HMGCR PELI2 ZNF479 CARD9 ABCB11 XCR1 ZNF117 PLCB3 H2BC21 ALDH1L2 DDX11 SKAP1 TAF1B DLD BCAR1 ZNF43 BCOR ZNF550 MTF1 COMMD3 MTFR1 ARHGEF2 RBM47 TBC1D14 PDLIM3 RBM45 ETF1 DOCK3 ZNF98 SELP PARP16 LOXHD1 FGA TMF1 FAM234A ZNF3 FMNL3 ABCG5 ALMS1 SPARC UNC13A SCARF2 TBC1D2 SLC13A1 YES1 ITGA3 KBTBD2 TBC1D31 C8G ODF2L SULF2 ABCC1 DHTKD1 SERPINE3 CD2AP KL ATG9A MICAL3 PARVA ZNF681 ZNF441 TMEM200C MYLK4 DDX60 KIF4B PRND DMGDH CRTC3 KIAA1549 ZNF443 OR10H4 FANCD2 TAOK2 ROS1 OBSCN COL20A1 ATP1B2 ITPRIP TDRD1 ZNF347 EPHX4 ZNF600 CHD2 LRCH2 CASP8AP2 DNMT1 TBKBP1 ARRB1 TMEM215 RSAD1 KLF15 NAF1 TAF6 CEP192 COL27A1 CDH26 BRCA2 ARHGAP12 SPP1 CPSF6 RTEL1 ZNF99 LMTK2 TUBGCP3 MUC16 TLN1 TEP1 PLXNA1 NBPF15 ZSWIM8 BTBD6 NBPF9 ASCC2 DNAH9 OTUB1 TGS1 RBKS ZNF430 PPP2R5D SMARCC2 NT5C USH2A ZNF708 STON1-GTF2A1L ABCA3 MITF BDKRB1 S100PBP WNT11 NLRC3 CEP152 ZNF418 SCAI ZNF225 ZNF778
